Source: Rummagene, which extracts columns of genes from supplementary tables. Genes are given as human symbols even where the study used another organism, and not in the table's order.

Genes (18): CXCL10 GZMB LAG3 CD2 CXCL13 CCL5 CXCR6 CD3D HLA-E IL2RG NKG7 IDO1 CIITA STAT1 GZMK CD3E HLA-DRA TAGAP
Column: 40880_2019_376_MOESM9_ESM.xlsx-Ark1-Unnamed_4
Caption: (encoding IFN-γ), IFNGR1, IFNGR2, IFNAR1, IFNAR2, JAK1, JAK2, TYK2, STAT1, STAT2, STAT3, IRF1, and IRF**9**  Additional file 9: Table S7. Gene lists used for various analyses

Genes (18): IDO1 LAG3 HLA-DRB1 CD274 HLA-E TIGIT HLA-DQA1 CMKLR1 PSMB10 PDCD1LG2 NKG7 CXCR6 CD27 CCL5 STAT1 CD276 CXCL9 CD8A
Column: 40880_2019_376_MOESM9_ESM.xlsx-Ark1-Unnamed_5
Caption: (encoding IFN-γ), IFNGR1, IFNGR2, IFNAR1, IFNAR2, JAK1, JAK2, TYK2, STAT1, STAT2, STAT3, IRF1, and IRF**9**  Additional file 9: Table S7. Gene lists used for various analyses

Genes (10): CD3D CD4 IL2RA CD8B CD3E CD28 CD3G CD2 CD8A CCR7
Column: 40880_2019_376_MOESM9_ESM.xlsx-Ark1-Unnamed_7
Caption: (encoding IFN-γ), IFNGR1, IFNGR2, IFNAR1, IFNAR2, JAK1, JAK2, TYK2, STAT1, STAT2, STAT3, IRF1, and IRF**9**  Additional file 9: Table S7. Gene lists used for various analyses

Genes (8): CD22 CD79B MS4A1 CD19 PTPRC CD5 SDC1 CD79A
Column: 40880_2019_376_MOESM9_ESM.xlsx-Ark1-Unnamed_8
Caption: (encoding IFN-γ), IFNGR1, IFNGR2, IFNAR1, IFNAR2, JAK1, JAK2, TYK2, STAT1, STAT2, STAT3, IRF1, and IRF**9**  Additional file 9: Table S7. Gene lists used for various analyses

Genes (19): KIR2DS4 CD226 KIR2DL4 ITGA2 IL2RB KIR3DL1 KIR3DL2 KLRB1 NCAM1 LY9 KLRC2 SIGLEC7 KLRC1 CD96 NCR1 NCR2 KLRK1 KLRF1 NCR3
Column: 40880_2019_376_MOESM9_ESM.xlsx-Ark1-Unnamed_9
Caption: (encoding IFN-γ), IFNGR1, IFNGR2, IFNAR1, IFNAR2, JAK1, JAK2, TYK2, STAT1, STAT2, STAT3, IRF1, and IRF**9**  Additional file 9: Table S7. Gene lists used for various analyses

Genes (10): FCGR3B CEACAM3 CEACAM5 CEACAM8 SELL FCGR2B CEACAM6 CSF3R FCGR3A CEACAM1
Column: 40880_2019_376_MOESM9_ESM.xlsx-Ark1-Unnamed_10
Caption: (encoding IFN-γ), IFNGR1, IFNGR2, IFNAR1, IFNAR2, JAK1, JAK2, TYK2, STAT1, STAT2, STAT3, IRF1, and IRF**9**  Additional file 9: Table S7. Gene lists used for various analyses

Genes (7): CCR1 CD44 LAIR1 CCR3 CD69 PTGDR2 SIGLEC8
Column: 40880_2019_376_MOESM9_ESM.xlsx-Ark1-Unnamed_11
Caption: (encoding IFN-γ), IFNGR1, IFNGR2, IFNAR1, IFNAR2, JAK1, JAK2, TYK2, STAT1, STAT2, STAT3, IRF1, and IRF**9**  Additional file 9: Table S7. Gene lists used for various analyses

Genes (16): HLA-DOB HLA-DRB1 IL1B HLA-DQA2 HLA-DRA IL12B HLA-DQA1 HLA-DQB1 HLA-DMA HLA-DPA1 HLA-DMB HLA-DOA HLA-DQB2 IL12A HLA-DPB1 HLA-DRB5
Column: 40880_2019_376_MOESM9_ESM.xlsx-Ark1-Unnamed_15
Caption: (encoding IFN-γ), IFNGR1, IFNGR2, IFNAR1, IFNAR2, JAK1, JAK2, TYK2, STAT1, STAT2, STAT3, IRF1, and IRF**9**  Additional file 9: Table S7. Gene lists used for various analyses

Genes (5): MRC1 IL10 CD163 IDO1 CSF1R
Column: 40880_2019_376_MOESM9_ESM.xlsx-Ark1-Unnamed_16
Caption: (encoding IFN-γ), IFNGR1, IFNGR2, IFNAR1, IFNAR2, JAK1, JAK2, TYK2, STAT1, STAT2, STAT3, IRF1, and IRF**9**  Additional file 9: Table S7. Gene lists used for various analyses

Genes (5): CD83 CSF2RB ITGAX CD86 CD209
Column: 40880_2019_376_MOESM9_ESM.xlsx-Ark1-Unnamed_17
Caption: (encoding IFN-γ), IFNGR1, IFNGR2, IFNAR1, IFNAR2, JAK1, JAK2, TYK2, STAT1, STAT2, STAT3, IRF1, and IRF**9**  Additional file 9: Table S7. Gene lists used for various analyses

Genes (95): CD36 CDC37L1 KDM4C CD22 IL2RB KIR2DS4 NCR3 IRF1 PDCD1LG2 NCAM1 CD68 KLRB1 CD8A CD3E NCR1 CEACAM3 CD164 BRD10 KLRF1 PTPRC ITGAM AK3 LY9 STAT1 CSF1R CD3G CD83 IL2RA FCGR3A CD2 IRF9 CD33 NCR2 CSF2RB IL1B CD8B IL12A CD86 RANBP6 CEACAM8 CD19 CX3CR1 SMARCA2 FCGR3B CD4 CD96 KIR3DL2 ANPEP PLGRKT CD163 CEACAM1 KLRC1 PTGDR2 IDO1 KLRC2 CSF3R CD209 CD79A CCR3 CEACAM5 SELL CD5 IL10 JAK2 CEACAM6 CD274 JAK1 SDC1 IL12B RCL1 ENG RIC1 CD3D UHRF2 CD69 CCR1 SIGLEC8 CD14 MRC1 KIR2DL4 LAIR1 KIR3DL1 KLRK1 CD44 CD79B ITGAX CD28 CD226 FCER1A ITGA2 FCGR2B SIGLEC7 MS4A1 ITGAL CCR7
Column: 40880_2019_376_MOESM9_ESM.xlsx-Ark1-Unnamed_19
Caption: (encoding IFN-γ), IFNGR1, IFNGR2, IFNAR1, IFNAR2, JAK1, JAK2, TYK2, STAT1, STAT2, STAT3, IRF1, and IRF**9**  Additional file 9: Table S7. Gene lists used for various analyses

Genes (48): SMURF2 CD274 IFI16 BCL10 HIF1A PPP1R18 IDS DDX60L PIP4K2A STK10 BMAL2 CD109 SAMD9L ELK3 DTX3L TAP2 PLAU MAN2A1 TGFBI TNFRSF9 SPATS2L CCDC71L APOL6 PARP12 EHD1 PLGRKT AXL TMEM106A DCBLD2 DAPP1 UBA6 TNFAIP3 TSC22D2 RAC2 SLC9A7 AIM2 CDCP1 RGS10 PML ROR1 PDCD1LG2 PMAIP1 SAMD9 RALB EHD4 DDX60 GBP1 CFLAR
Column: 40880_2019_376_MOESM10_ESM.docx-0-PD-L1_2
Caption: with PD-L1 across the Lung_NSC, LUAD and LUSC datasets (Fig. 3c and Additional file **10**)  Additional file 10: Table S8. Gene lists representing various subsets of PD-L1 and PD-L2 expression correlated genes in CCLE dataset (Lung_NSC) and TCGA datasets (LUAD and LUSC)

Genes (24): PDCD1LG2 STK10 SPHK1 ZYX TUBB6 COTL1 ELK3 PEA15 PPP1R18 TRIM22 DSE GPR176 ADAM19 RAC2 LAYN SAMD9L SPIRE2 AXL PLAU LOX CD274 ETS1 RIN3 TMEM106A
Column: 40880_2019_376_MOESM10_ESM.docx-0-PD-L2_2

Genes (12): RCL1 JAK2 KDM4C RIC1 CD274 AK3 RANBP6 PDCD1LG2 SMARCA2 PLGRKT BRD10 CDC37L1
Column: 40880_2019_376_MOESM10_ESM.docx-0-PD-L1_3

Genes (13): FASLG TLR6 PRF1 STAT1 GNA13 GPR174 GBP4 STX11 TTC39B TDRD7 TLR1 SLA2 APOL6
Column: 40880_2019_376_MOESM10_ESM.docx-0-PD-L1_4

Genes (145): PSME1 ZDHHC19 FHL2 RASA1 IRF9 APOL6 CCL5 GBP4 IFIT2 GUCA2B PARP12 MYOF CTSO OSR1 AGRN TRIM22 PARP9 NRP1 MRPL50 UBA7 STAT1 IMMP1L CCDC9B COQ3 NTN4 PSMB10 BCL3 FANK1 MYH9 SDHAF3 RTP4 DDX60L RNF213 CAB39 COXFA4L3 HLA-C OLA1 KDM1A P4HA2 TPBG CETN1 MX2 IRF1 OSMR TAP1 CAPN2 IFI35 TET1 SAMD9 UBD RIGI DDX60 ANXA2 STC2 PSMB9 ALDH1A3 IL7 BTN3A3 APOL3 MICALL2 TGFBI IFIT1 NMI OAS2 MRPL13 PLXNB2 TNIP1 SMAD3 TAPBP CFB GBP3 LTBP2 TAP2 GBP1 APOL1 API5 MVP BIRC2 IFI44L UBE2L6 CACYBP RAB27B PSMB8 LIF MEAK7 TNC SMTNL2 PTCH1 PARP14 HNRNPC SPATS2L ERAP1 SNX22 XDH TRANK1 PMEPA1 TMEM165 RAB11FIP5 SMIM8 CFI TMEM140 THBS1 HLA-B TCIRG1 FOSL2 GPR6 GBP2 BCL7A GIMAP2 GTPBP3 PHF11 HELZ2 TENT2 DTX3L CUEDC1 CD109 IL6ST TNFSF13B IFIT3 CLCF1 MYT1 IFIH1 MRPS14 TRIM56 XAF1 MX1 SP110 ERAP2 TLR3 LYST TAPBPL HLA-F SQOR SP100 RBM12 SLC16A10 SLC9A7 SAMD9L ZNFX1 HERC6 PLAAT4 JAK1 PTTG1IP ITGA3 BIRC3
Column: 40880_2019_376_MOESM5_ESM.xlsx-Ark1-Unnamed_0
Caption: correlation coefficient r ≥ 0.3 or ≤ − 0.3, and all P values < 0.0**5**  Additional file 5: Table S4. Expression correlated genes for IRF1 and IRF9

Genes (244): CAB39 NTN4 ECSIT ELOB NFKBIZ FBXO32 GBP3 SAAL1 IFIT1 STING1 ARHGDIB IFI44 TPBG TAPBP EMC8 CMC2 DDX49 SP110 SERPINA1 HNRNPA0 RSAD2 SMIM8 MYOF BCL10 HSBP1 ISG15 RBMS2 PARP12 BANK1 SNRNP70 OSMR PARP9 SAMD9L TCIRG1 DDX60L FKBP4 GPRC5A RPUSD1 ERRFI1 CXCL2 SAMD1 ZFP36L1 NUP188 DGKA IFIH1 CRMP1 RBM12 C14orf119 PEBP1 SLFN5 USP7 CTSO IFI27 CDK8 FNDC3B SKP2 GBP2 MAGOHB RASAL2 XDH STS DAPP1 FBXO34 KRT15 BNIP3L SF3A3 TMEM201 CBLN3 ADGRF1 ADM5 MAZ OLA1 RIGI OASL TNFRSF21 IRF1 BLMH PDE3B MGLL PTTG1IP AGRN TNFSF13B NFKBIA ANKRD13B ICAM1 CSF2 NFATC3 CXCL8 FRYL TNIP1 SHOC1 IFI35 RAB27B KHNYN TACSTD2 NR3C1 TRIM6 TMEM140 FGD6 THAP4 PRMT3 BIRC3 SQOR COX4I1 OPA1 OAS1 SIGMAR1 CD109 PA2G4 JAM3 ITGA2 DHX58 TMEM51 PSME1 OAS3 SRSF3 TAPBPL ARHGDIG CCNF SGMS2 ALPK1 APOL6 NT5DC2 TNFAIP3 AGPAT5 RNF31 PDXK PLAU NDRG1 TMEM97 IRF9 ITGA3 STAT6 YAP1 CREBRF LYST RNF213 C19orf33 PLSCR1 BTC BHLHE40 FANCC PARP14 CTRL NMI PLAAT4 CCDC138 CTSS SMIM14 UBA7 ERO1A SBNO1 CMPK2 STAT2 SHFL SNRNP25 MX1 TRIM25 SP100 CENPV UBE2L6 ATP6V0A2 CXCL11 IFI6 PDXP AHNAK2 OAS2 CD274 CHI3L1 CASP4 ANXA3 RTP4 MPV17L2 ALS2CL IFI44L CEACAM1 KBTBD6 TUFM HERC6 KRT80 BCL9L WDCP SRPX2 KRT7 RNFT2 MVP NAA16 STAT1 CD9 HELZ2 DUT ADGRF4 FXN SNRPD1 HOPX PPIA CST6 ITGB2 CIAPIN1 DDX60 USP25 NABP1 AJUBA CACYBP MRPS26 CBX2 POLR3K IL1R1 SAMD9 DHRS9 NDUFAF4 IFIT3 SACK1A SCEL ZNFX1 GBP1 ERAP2 ALMS1 KDM1A CFLAR XAF1 COQ3 REC8 ISG20 TRANK1 IVL LRP10 NRIP1 SEMA4B IFIT2 TRIM21 USP53 FAM111A PHF11 TRIM22 COXFA4L3 DTX3L TIMM13 ADISSP LAMC2 TRIM38 TSEN54 SDC4 IRF7
Column: 40880_2019_376_MOESM5_ESM.xlsx-Ark1-Unnamed_2
Caption: correlation coefficient r ≥ 0.3 or ≤ − 0.3, and all P values < 0.0**5**  Additional file 5: Table S4. Expression correlated genes for IRF1 and IRF9

Genes (533): PSMB8 FLT3LG P2RX5 ATG7 IL18BP CD4 FERMT3 TNFAIP2 GZMA PSME2 NMI TCAF2 CCL19 ZBTB32 CCL4 BTLA PLEKHO1 CD40LG ITGB7 HLA-B ITGAL CD300A FOXP3 GPR18 SIGLEC1 CCL8 CYTH4 PRF1 DUSP2 RUNX3 CD72 ARHGAP25 XCL1 DOCK10 SAMHD1 STAT1 IL26 CYLD SAMSN1 SIRPG HLA-DMB PARP9 LCK FGD2 FYB1 C1QB SIGLEC7 HLA-C TNFSF13B C1QA CD74 PLA2G7 IL7 CD8A TYROBP NAGK NRROS FGR TGM2 CARD16 P2RY13 SPATC1 GM2A NR1H3 SCML4 SELPLG TMC8 GMFG TAP1 CD2 NFAM1 SLC31A2 HLA-DPA1 C3AR1 IL27 P2RY10 RIPK2 KCNJ10 WIPF1 TNFRSF9 KLRC4 ZNF80 CORO1A EXOC3L4 NUGGC RASAL3 SH2D1B NCR3 FGD3 HLA-A NPL EVI2B CD27 ITGAX ICAM3 GIMAP7 EVI2A IL16 ZBED2 SIRPA DTX3L GBP2 HSD11B1 NABP1 HCLS1 CD180 GJD3 DOCK8 CTSS C1QC SPI1 LGALS2 MATK PLCXD2 KLRD1 KMO CCR2 FKBP15 PIK3CD SPN LILRB1 ZNF683 BTN3A2 DOK3 APOL3 TLR6 SH3BP1 CLEC4A RHOH IL9R GPR25 SLAMF7 CMKLR1 KLRC1 DNPEP CD37 C1R IL2RA BIRC3 XAF1 TIGIT SIGLEC14 TLR1 AKNA UBE2L6 DOK2 SASH3 FCGR3A CRTAM GAB3 CCL3 GIMAP8 SIGLEC10 ADAMDEC1 SOWAHD TRAF3IP3 TMEM140 HLA-DOB ARHGAP9 IGFLR1 NFKB2 NFKBIE TAPBP SSTR3 SCIMP TRIM69 FUT7 CD3D FPR3 SLAMF8 HAPLN3 GIMAP1 NECAP2 P2RY8 IRF8 LHFPL2 SH2D2A GPR84 GFI1 GZMH OAS2 EMP3 POU2F2 SAMD9L PSMB9 DEF6 ACAP1 APOBEC3D ZBP1 CXCR6 RTP4 MYO7A KLHL6 FCGR2B PTPRCAP PIK3AP1 PARP12 HLA-DOA ZNF101 LCP2 PIK3R5 CCR5 VSIR LRRC25 APOL2 OPTN ZNF831 ABI3 CCR1 CLEC4D SLA2 IL12RB1 GNB4 ICOS UBASH3A GRAP2 CD274 PTPRC BTN2A2 CCL3L1 GIMAP2 EFHD2 TAP2 TYMP GBP4 CASP1 PRKCB LYPD5 PLAAT4 PIM2 SIT1 RGL4 CD53 BTN3A3 KIR2DL4 CD14 IGSF6 CD68 PATL2 TRPV2 CSF1R LIMD2 SLAMF6 PIK3CG ETV7 STAMBPL1 MICB GZMK SEPTIN1 CHST11 NCF1 IRF5 RTP5 PPP1R18 AIM2 IFIT3 AKAP5 HLA-E AGAP2 CD3E COTL1 GBP7 SIRPB2 MPEG1 EPSTI1 LAT2 CSK CTSB OASL WARS1 SLC15A3 IL15RA STK10 FAM78A NUB1 CCR8 MARCHF1 CLEC2D TLR8 LILRB2 PARP14 IL10 TRAF1 IL18RAP HLA-DQA1 IL2RG GPR174 PTGER4 NCF2 HEATR9 HVCN1 GIMAP5 ITGAD IL21 MAFB BTN3A1 SLC2A6 SH2B3 ERAP1 NLRC5 PTPN7 FCGR2C TRIM22 CD5 CR1L RELB IL18R1 TAPBPL PDCD1 PSTPIP1 APOBEC3G IFFO1 DAPP1 SEMA4D IL4I1 LAPTM5 TMIGD2 B2M RASGRP3 IL15 DNAJC5B LY75 CD200R1 IKZF1 TMEM229B CXCR3 EOMES MAP4K1 CALHM6 GBP5 CYBB IL2RB APOL6 IL18 LAX1 SLA IL10RA TIFAB KLRK1 HLA-F SERPINB9 CAMK4 TIPE2 MNDA PML TFEC SECTM1 LILRB4 GPR65 NLRC3 TICAM2 ARHGAP30 ITGAE RELT CSF2RB IL32 HLA-DRA TTC24 PREX1 SNX20 PILRA UBD FASLG PSMB10 IDO1 HFE CD84 LILRA6 SNX10 MCUB RHOG CTSW BCL11B IRF1 CLEC4E LY9 IFI30 CLEC6A LTB TRIM21 FCGR1A HAVCR2 GIMAP4 RAC2 NCKAP1L PVRIG LCP1 GRIN3A TNFRSF1B INSL3 TBC1D10C CXCL11 SERPING1 CD40 TRAF3 IL21R IRF9 TLR7 TRAT1 LAT MS4A6A LAP3 CD6 LPAR5 TRIM14 GZMB PYHIN1 SLC1A3 PTAFR MMP25 IFI35 CD3G NOD2 STAC3 CXCL9 APOL1 PTPN22 ITGB2 STK4 HLA-DPB1 CCL4L1 BCL2A1 CD7 STX11 CD86 MAX ARID5A CTRL SP140 APOL4 MILR1 LAG3 IFNG APBB1IP CALHM2 SLC7A7 HCST TNFSF14 EBI3 TESPA1 TLR4 UBA7 CASP5 GBP1 INPP5D SUSD3 C1S ITK TNFAIP8 PARVG SLC25A53 TAGAP CD8B MYO1F LILRB3 RNF213 P2RX7 SAMD9 ARHGEF6 JAK3 SP110 DESI2 CD80 SAMD3 CD28 LAIR1 CTLA4 ZAP70 CYTIP KLHDC7B CIITA ARHGAP15 WAS IFIH1 CD226 KLRB1 SIGLEC9 ACP2 FCER1G FMNL1 KCNK13 AIF1 ARRDC5 RASSF4 CLEC10A TNFAIP3 HK3 SLAMF1 DOCK2 MAP3K14 BTK SP100 ZNF267 RESF1 BIN2 SH2D1A PDCD1LG2 LPXN CXCL10 NCR1 PLA2G2D PTGDR DCANP1 STAT5A MCOLN2 CD48 THEMIS PLEK GIMAP6 ADGRG5 LACTB MLKL ABCD2 CCL5 BATF2 PSME1 FNBP1 VAV1 TMEM150B DDX60 KCNAB2 PTPN6 PLEKHO2 CD247 XCL2 CD244 PPP1R16B NCF4 SOD2 LTA NKG7 AOAH JAK2
Column: 40880_2019_376_MOESM5_ESM.xlsx-Ark1-Unnamed_5
Caption: correlation coefficient r ≥ 0.3 or ≤ − 0.3, and all P values < 0.0**5**  Additional file 5: Table S4. Expression correlated genes for IRF1 and IRF9

Genes (76): IFIT2 IRF1 BST2 SHISA5 SAMD9L APOBEC3F RSAD2 RIGI PSMB10 IFI44L HERC5 APOBEC3G APOL6 HLA-C SP100 IFI35 OASL EPSTI1 NMI NEURL3 USP18 DHX58 MX1 HLA-B RTP4 HLA-E WARS1 OAS3 LAP3 PSME1 IFITM3 PSMB8 PARP9 CMPK2 ISG15 LGALS9 RUFY4 FLT3LG STAT1 IFIH1 IFI27 TAP1 OAS2 PATL2 IFI6 TRIM21 OAS1 IFIT3 TRIM22 BATF2 ZBP1 MAX HLA-F LY6E IFITM1 GBP1 HFE IFIT1 GBP2 ETV7 DDX60 HERC6 HLA-A IRF7 XAF1 RNF31 IFI44 UBE2L6 PARP12 PSMB9 NLRC5 PSME2 IRF9 SP110 PLSCR1 HSH2D
Column: 40880_2019_376_MOESM5_ESM.xlsx-Ark1-Unnamed_7
Caption: correlation coefficient r ≥ 0.3 or ≤ − 0.3, and all P values < 0.0**5**  Additional file 5: Table S4. Expression correlated genes for IRF1 and IRF9

Genes (717): CSF2RA IKZF1 ADGRE5 CD28 RAB33A PIK3AP1 GPR84 EIF4E3 CALHM2 LCP1 CLEC10A PML MICB NINJ1 NCR1 LAP3 MGAT1 CMPK2 APOBR GPRIN3 CRTAM NFKBIE LAPTM5 TTC24 P2RY13 PTPN6 SIRPG FBXO6 TMIGD2 CYBB ADGRE2 B2M CCDC69 TMEM229B FGR EMP3 MEI1 BTN2A2 IL10 TNS3 ICAM3 CR1L HVCN1 SCARF1 TMEM176A GMFG HLA-DQB2 DOCK2 CARD9 GPR18 JAKMIP1 CD300A ARRDC2 HFE GPR82 TIPE2 HAPLN3 IL4I1 ADAP2 C1S GPBAR1 GBP1 MS4A7 DENND3 KCNAB2 CMKLR1 IRF8 CLIC2 PRF1 CFLAR RIGI PLA2G7 TM6SF1 IFNG CCR2 SIGLEC10 HLA-DQB1 EVI2A FOXP3 HLA-B HLA-G PLA2G2D CTSZ IL15RA CD4 DOK3 ITGAL NFAM1 PIM2 RASGRP4 P2RY14 CXCL9 SIGLEC7 CASP5 DRAM1 HLA-C DOCK10 SLAMF1 DOK2 KCNMB1 PREX1 LST1 CASP4 EBI3 PARP3 LCK IL21 TNFRSF17 LILRA6 GPR183 ALDH3B1 INSL3 CXCR6 SRGN CARD8 RGS1 ZMYND15 LILRA1 ADAMDEC1 FKBP11 CD48 AIF1 IL12RB1 FPR1 FASLG ZAP70 SAMD3 LAX1 LILRB2 FPR3 BTN3A1 GBP5 CD74 PPM1M TLR8 CRIP1 SH3TC1 PILRA APOBEC3G MPEG1 LCP2 CD3E TAPBPL CD33 IL18RAP RASAL3 GIMAP7 CLEC2D IKZF3 RAB37 LHFPL2 CD53 CAPG CD72 PVRIG TRANK1 TNFSF13 BST2 KLRC2 GYPC IFI35 STAT4 CTLA4 EVI2B IL3RA IFIH1 IFIT3 MNDA FCGR1A RIPK2 TMEM106A CD38 TBX21 STAC3 S1PR4 TNFAIP8 C1R TNFSF13B RIN3 APOBEC3H GAB3 SMTNL1 APOL6 IL16 SPOCK2 SIGLEC1 NCF1 LGALS9 NEURL3 CD5 IFI44 STAMBPL1 BATF2 LGALS2 SPNS3 NLRP3 LITAF ABI3 P2RY10 CCL4L1 CDC42SE2 TLR3 GJD3 FGD3 CD86 SUSD3 RGS19 GNAI2 NKG7 EPSTI1 ARL6IP5 ADGRE1 NFKB2 GGTA1 CIITA CD69 IL10RA DCANP1 CTSS SEPTIN1 SIGLEC8 CD244 GIT2 MLKL RNF213 LAIR1 APBB1IP XCL2 FGL2 LILRB4 MYO1F ALOX5 HLA-DMB NR1H3 GNGT2 DNAJC5B CLEC4A TWF2 UBE2L6 PIK3R5 GFI1 COTL1 TBC1D2B TBXAS1 NAIP CXCR3 IL2RG DOCK8 ADORA2A P2RX1 CCR5 LILRB3 RAB20 BIN2 OAS3 ARHGAP45 CCL4 CD2 DPF3 P2RX7 GBP3 FUT7 NUB1 RAC2 PYHIN1 TICAM2 CXCR4 SIGLEC9 KLRG1 TAGAP MMP25 CSF1 IDO1 BIRC3 DDX60 IRF2 PTPN7 CELF2 PSME2 AKAP5 KLRC4 IL15 IL26 CTSD PARP14 CD84 NECAP2 CLEC4D FCER1G TNFSF12-TNFSF13 LTA ARRB2 CCL5 IFIT5 LIME1 SH2B3 ITK PTPN22 ITGB2 IRAK3 ACP5 GIMAP8 RAB42 XIRP1 SNX20 CSF2RB PSMB9 CEACAM21 CYTIP ZNF438 DPYD TRIM21 PPP1R16B NLRC3 HLA-DQA2 ERAP1 TMPRSS3 BTK ISG20 TNFAIP3 CCR1 HLA-DRB1 UBASH3A SP110 FCGR2C ICAM1 CD40LG TSPAN4 CASS4 STAB1 KCNJ10 BTN3A2 CD27 IL7 ABCD2 TYMP KIR3DL2 TBC1D10C BTLA HSH2D WAS TRIM34 RASSF5 VSIG4 MYO1G ARRDC5 HLA-DOB SPI1 CSF1R CD3G STK17B AMPD3 SIGLEC5 HLA-DQA1 KCNN3 TGM2 GIMAP1 SP140 CEACAM4 LYZ LPXN IL21R ARHGAP18 TNIP1 XAF1 DENND1C PTPRC TNFRSF1B FCGR3A GPR171 TSPAN32 CCR8 HLA-DOA HLA-DPB1 HLA-F FLVCR2 CHST11 FLT3LG SLAMF7 OASL ARHGEF3 CCR4 RASSF4 UNC13D FCRL6 DTX3L ANXA6 FLI1 TVP23A CD96 FERMT3 TAPBP CCL8 SLC49A3 ZNF683 GIMAP4 IFNAR2 GNLY RAB27A TLR7 ACY3 GPSM3 PTPRCAP RGS3 EHD1 N4BP2L1 WIPF1 SLC2A6 TRAT1 GNG2 SLA2 FNBP1 RGS18 LSP1 STK10 FAS OSCAR TPK1 GZMK STAT1 DERL3 PIK3R6 GPR25 PSAP PSME1 SLAMF8 RGS10 SPN UBA7 IFITM1 PIK3CD CST7 ZNFX1 SP100 HLA-DPA1 PLCL2 GLIPR2 SIRPB2 CACNA2D4 IL2RB CD6 STAT5A HLA-DMA PSMB8 ICAM2 GRAP2 BIN1 FAXC IRF1 PRAM1 CD68 PARVG CTSW PDE4B VAV1 SLC7A7 IGFLR1 GLRX CYTH4 MSR1 JAML THEMIS2 SASH3 PLCB2 SAMD9L CTSO FMNL1 SECTM1 GBP4 BATF KLRC1 ADGRG5 PSMB10 TMEM51 SLC31A2 CXCL16 C1QC GPR31 CD52 IL18BP ZBTB32 IL9R KIR2DL4 BCL2L14 SIT1 PLEKHO2 GIMAP6 TRAF3IP3 ATG7 EMB GBP2 CARD16 FCHO2 RNASE6 ARHGAP30 CYBA NLRC5 CXCL11 ETS1 GMIP TRPV2 FCGR2A ARHGEF6 SLA C1QA ARHGAP25 FAM107B ZNF80 OAS2 IL2RA MEFV LY75 LY9 CLEC6A CYLD APOL3 NLRC4 CD47 ARHGDIB SOWAHD EXOC3L4 PLAAT4 ITGAE CD8A PARP9 HLA-A RNF130 JAK3 GALM RASGRP3 FCGR2B CCRL2 SH2D2A MS4A4A HCST MAP4K1 HLA-E CD14 ZEB2 RASSF2 JAK2 TNFRSF9 MYO7A GZMM CCR6 PSTPIP1 TIGIT NUBP1 SH2D1B CD180 TNFSF14 FGD2 CD300LF BCL2A1 CD3D GPR174 LAT IRF9 SCML4 TCIRG1 ITGB7 EOMES IGSF6 MS4A6A PARP8 C2 HK3 APOBEC3D PARP12 TAP1 AKNA GPR65 CASP1 SH3KBP1 NCR3 IFIT2 OAS1 PHF11 IRF4 TNFRSF14 TMEM140 TYROBP LRRC25 CORO1A SCIMP SAMHD1 WARS1 SLAMF6 SH2D3C PRKCB HLA-DRB5 LAT2 SERPING1 KLRB1 BTN3A3 TRAF1 ICOS CD247 TMEM176B IFITM3 NMI LILRB1 SH2D1A MILR1 TRIM22 HAVCR2 SNX10 GSDMD GPR132 GIMAP5 SLC2A5 DENND2D KLRC3 CD63 SLCO2B1 LILRB5 TNFSF12 ATOX1 TIFAB MARCHF1 LYSMD2 TLR1 IFFO1 IRF7 FAM78A SOD2 TNFSF4 C3AR1 ARHGAP15 ATP8B4 HTRA4 ACAP1 KMO RFTN1 RCSD1 GPR55 STAT2 CXCL10 CFB IL12B GZMA RTP4 SLC15A3 SDSL DDX60L ADAM8 RHOH GZMH CD300C HLA-DRA CALHM6 TRIM69 LAG3 ARHGAP9 IL27 RGL4 PATL2 ITGAM INPP5D PARP10 RUFY4 PTGDR PDCD1LG2 IFI44L BATF3 MAT2B ALOX5AP MFNG C1QB PTAFR P2RY8 HNMT PCED1B NCF4 LILRA3 ADA2 GIMAP2 CCL3 NCKAP1L CIMAP1B TFEC PLEK TESPA1 UBD IFI30 CLEC4E PLA2G4C CD40 MYD88 CD160 ACSL5 SELPLG ZBP1 ETV7 KLRK1 OPTN GZMB CLEC12A LY86 SAMSN1 TAP2 TMEM150B VSIR SIGLEC14 AIM2 IL32 CD80 TRAFD1 RHOG CD226 KLRD1 ENTPD1 TRIM14 ITGAX VAMP5 CD7 PECAM1
Column: 40880_2019_376_MOESM5_ESM.xlsx-Ark1-Unnamed_10
Caption: correlation coefficient r ≥ 0.3 or ≤ − 0.3, and all P values < 0.0**5**  Additional file 5: Table S4. Expression correlated genes for IRF1 and IRF9

Genes (87): TINF2 PLSCR1 CIMAP1B HLA-C UBE2L6 HFE HELZ2 TRIM22 AIM2 NMI MX1 SLC15A3 EPSTI1 STAT2 BATF2 IFI6 SMTNL1 PRF1 HLA-A IFITM1 PSMB10 DTX3L B2M PSMB9 PARP14 HLA-E TYMP IFITM3 XAF1 IFIT2 CHMP4A CXCL11 IFI27 CMPK2 GBP5 PARP10 ZBP1 ISG15 HERC6 IRF9 HLA-F LAG3 RTP4 USP18 TAP1 DDX60 SP110 BST2 LGALS3BP TRIM21 ZNFX1 GBP1 WARS1 IRF1 OAS3 IRF7 PARP12 APOL3 STAT1 OAS1 PSME2 RSAD2 OAS2 APOL6 DDX60L IFIT5 ETV7 IFI44 PSME1 TM9SF1 IFIT3 SECTM1 ISG20 TAP2 DHX58 CXCL10 IFI44L PSMB8 HLA-B IFIT1 SP100 RIGI RNF31 PARP9 IFIH1 IFI35 NLRC5
Column: 40880_2019_376_MOESM5_ESM.xlsx-Ark1-Unnamed_12
Caption: correlation coefficient r ≥ 0.3 or ≤ − 0.3, and all P values < 0.0**5**  Additional file 5: Table S4. Expression correlated genes for IRF1 and IRF9

Genes (15): IFNGR1 IRF1 TYK2 CD80 STAT3 IFNGR2 IRF9 JAK2 JAK1 IFNAR2 IFNG STAT2 IFNAR1 STAT1 RGMB
Column: 40880_2019_376_MOESM4_ESM.docx-0-Unnamed_0
Caption: We first addressed PD-L1 and PD-L2 mRNA expression in 11**4**  Additional file 4: Table S3. Expression correlation between PD-L1, PD-L2, IFN signaling pathway genes, and PD-L1 and PD-L2 cognate-receptors in CCLE dataset (Lung_NSC) and TCGA datasets (LUAD and LUSC)

Paper: PMC6545701 (part 2 of 2)
